Source: Rummagene, which extracts columns of genes from supplementary tables. Genes are given as human symbols even where the study used another organism, and not in the table's order.

Genes (1217): SMPDL3B, HAND2, CCT7, TAGAP, PON1, HOXC4, STEAP2, CNKSR3, HLA-DRB1, OR8D4, APLP1, SYNPO2, SHOC1, TLR6, MT-CYB, MT-ND5, LIMS1, SLFN11, TMEM272, AGBL1, HS3ST2, OLFML1, CACNG2, SCEL, SAMD3, IQGAP2, MITF, IRX2, HPSE2, GNA14, RBPMS2, KCNJ15, LTB, RHPN1, NTN5, KCNF1, FOXD2, JMJD7-PLA2G4B, LOC102723475, SP100, SNCAIP, TUBB3, TBC1D3L, YPEL4, FHIP1A, NR3C1, INSM1, RGMA, PLEKHG5, LIN28A, SEPTIN5, CARD16, ASB16, PDE7B, BST2, KRT10, DDR2, JCAD, SAMD12, ABHD12B, PIDD1, PRDM8, GPC5, PRKD1, ZNF469, SLIT1, ZNF860, LYPD3, TMEM119, FKBP14, COLEC10, MCU, NOTCH2NLA, GOLGB1, ZNF37A, ELF1, CSGALNACT1, TBX20, AMIGO2, TAP2, AFF1, MMP17, CD14, KRT80, HOXA5, PCMTD2, HTR7, NUCLEOLIN, GALR1, GALNT16, HERC6, FUT6, REM2, OXSR1, PAIP2B, CR1L, APOL1, RYR2, LIMA1, MGAM2, CCN4, OSTF1, PDE1B, TMED9, PPP1R3B, ACTL6B, HLA-DRB5, TRIM73, SMIM18, ENPP1, LTBR, CPO, SCRN1, CHST9, NAT16, IFIT3, MME, MGP, APBB1IP, CFHR3, CTAGE4, RAB1A, RESF1, OR56A1, THBS1, IRX1, ASIC4, NTN1, NPNT, IL6R, MAN1A1, SP110, LRP1B, FGFBP3, TMEM117, PYCARD, DLL1, ING2, TTBK1, PRSS33, MT-CO2, ELFN1, TMPRSS4, PRLR, FBXO2, ABCG2, RHBDL3, KLF9, NAA20, MUC16, HOXA11, CYP2E1, HTR1E, SP140L, LMO1, CBLN1, OR2L2, TLCD3B, CTSV, ZC3HAV1, SEMA3E, BOLA2B, THBD, EDN3, NLRP7, MYO7B, SRGN, URAD, MYH15, PDZRN3, CMYA5, DBX2, CPT1B, MYH6, CTAGE15, HOXD13, MUC3A, ARHGEF28, DSG2, ARHGEF35, FABP5, BMP10, PCK1, ZNF697, SOX1, PROB1, NDUFS5, EMX2, ARHGEF4, SCRT2, TBC1D4, MT-ATP6, DNASE2, SLC22A3, EFS, SLC24A2, FGF7, LMTK1, CES1, PDLIM1, DTX1, CRISPLD2, TH, RIMBP2, RBFOX1, PHYHIPL, FXYD5, NAPSA, OPRK1, SLC16A12, PABPC3, BRSK1, DSC3, LOC102724594, CLDN9, TCAP, ROBO3, CAVIN2, PTPRN2, ACOT11, OSTN, LAMB4, MYO5C, SP9, MUC4, GPC2, SH3BGRL3, ALDH1B1, PRSS22, SH3BP5, PRR16, GAD2, PKD1, BRSK2, RWDD2B, ARHGAP22, C2CD4B, HNRNPA1, RAB31, ABCA3, COL17A1, C20orf203, FMO1, MYRF, HOXC10, SRCIN1, PPL, TRIM74, GPRC5A, MAP3K5, MT-CO3, UBL4B, CDH23, PDLIM3, ADCY10, AKAP12, TC2N, ARHGDIB, IGFBP3, CNTFR, RGS5, RASGEF1C, ADTRP, AHNAK, ONECUT3, PCDHAC1, HOXC8, CRYBA1, ARF6, CREB3L1, COL1A2, LINGO3, MT1E, NTRK1, NOMO3, GPR17, RAB13, CHST4, BCO2, ANGPTL1, PROCR, MOG, H4C1, ARHGAP31, NR2F1, NFIA, ATP8B4, RELN, ERG, ACAP3, PABIR1, SOX10, SPPL2B, RPL36AL, VDR, PPTC7, ST6GALNAC3, NKAIN1, TLX2, ME1, ARHGAP28, SERF1A, NFIC, OAS3, CBR3, CRX, FLNC, ITPR1, JPH1, PRNP, DCN, PTGER1, C22orf42, C1QTNF12, PDGFRA, SGSM3, F5, PLAAT4, NFIX, RLBP1, PALM, AMOTL1, IL1A, NFKBIZ, ERAP2, PGR, DNTTIP2, ELAPOR1, RAB38, DRD1, FNDC1, AKR1B10, HSPA6, ARL11, NHLH2, SDK2, SYT10, POU3F1, NPY2R, IL7R, RUNX2, SACK1A, TTC9B, HOXA10, EXPH5, LRRC2, ADAMTS1, IL2RB, RPL11, PPARA, NPIPB12, RNF20, EIF3C, HOXA9, OLR1, LFNG, SLC28A3, FYB1, SIK1, CMTM5, GBP1, RAX, CLEC2B, MYL9, SEC24D, POU3F3, SLC30A2, HAND1, SLCO2A1, NPDC1, SMOC1, CYP24A1, APCDD1L, ADM5, OR4D5, KDELR3, COL3A1, TNFRSF9, SPRR2F, PHACTR2, SFT2D2, IL18, GXYLT2, ARHGAP8, MDH2, PSTPIP1, MCOLN3, KCNE3, RUNDC3A, WFDC10B, SGMS2, HOXB7, CPLX1, NPPB, TDRD5, TNFRSF25, PDE2A, BAIAP3, UGP2, CTSL, EZR, BNC1, MN1, ZNF219, BNC2, KCNT1, PIK3C2G, MEX3B, PKD2L2, HDAC1, BDNF, ARAP2, CHRND, SACK1B, KIRREL2, LGALS1, H4C11, NIPAL3, IL18R1, KRT23, EPCIP, PLAAT3, CXCL1, IGSF10, EHD2, CNTN6, LYN, PDE11A, CRYZ, RPL12, TMPRSS9, PODXL, CERS3, WNT2, JARID2, RAMP1, HGF, WSCD1, SLC52A1, ZSCAN1, LSM14A, NYAP1, AQP4, ANKRD1, ITGA11, ABCC5, HNRNPA1L3, ANKDD1B, SMCO3, METRN, FHL2, MCOLN2, LAMP3, AGTR1, HCAR3, AARD, SLC40A1, SERPINE1, LUM, DBI, COL14A1, KLK7, FGFBP1, GPM6A, ZDHHC11B, UNCX, MT-ND2, RASEF, SERPINB9, APOL4, RGPD2, POU4F2, ALPK2, TYW3, MLKL, NDRG4, SWAP70, BDKRB1, SIGLEC10, CCDC9B, SLC25A13, DSG1, EBI3, FAM124B, CELSR2, KCNN4, GCNT4, UTP3, COPZ1, KLKB1, CLEC1B, THRAP3, MARCHF4, COL5A2, CRTAP, GSTO1, CLDN1, RTN4RL1, OTX1, DMRTA1, HOXD10, KLK13, GPR87, COL13A1, COBL, DRD4, ITGA8, BRICD5, CXCL12, HES4, HDAC10, MR1, CDH1, ACAN, ANKRD18B, IFIT1, TMCO4, IGFL4, TMT1A, MAPK15, MYOCD, CGN, GALNT10, CLEC18C, C1S, MOV10L1, SPINK1, LYVE1, DRC11, H3C12, WDR97, PPARGC1B, PDIA6, CCDC198, CXCL5, ANXA1, MAPT, TDO2, PDE6A, SOX6, ASCL5, CDH3, ENTPD3, HES5, DSG3, SLC16A10, CCNI2, IL32, HK1, LACC1, ITGB3, CD2AP, LRRC63, GLIPR1, CAPG, RBKS, WT1, GM2A, SAMD4A, MT-ND1, FOXB1, SPHK1, BMERB1, PPIC, CFD, TINF2, MFSD6L, CD38, SEPHS2, MYO15A, CTXN3, MYCT1, TRANK1, SLC17A7, MRPL23, LURAP1L, ZNF317, HOXB8, EPAS1, CFH, SH3RF2, TRDN, SCUBE2, SLC6A13, RPS27, CAMK2B, KLHL31, FAM181A, ARHGAP29, HTR1A, PTAFR, DOCK9, CPED1, HNMT, RRH, UTF1, ME3, COL6A6, FAM222A, CD300A, KCNJ3, DGCR6, ANO8, SLC39A2, SERINC5, CNTNAP3B, RAD51, PRRX1, SVOPL, F3, OAS1, RGS20, OLFML3, SYK, MUC15, BOC, CD52, PKP2, ADAMTSL3, KIF26B, MCTP2, SHFL, SLC30A8, MTNR1A, SIX5, PALM3, STYK1, DSC1, ETV3, B4GALT5, DOC2B, PARP14, RBP7, FZD9, NRBP2, MT-ND6, LAG3, KCNH4, RPL9, POU5F1B, CST4, FILIP1L, LGALS4, MET, NCAN, VSX1, GOLGA6L10, HOXD3, TF, OLFM1, PON3, COPS6, VSIR, ZNF850, FLT3, SIX6, ABAT, CAPNS2, GLT8D2, CARMIL3, GJA1, ARHGEF3, NID2, PTGER2, CASKIN1, TBX10, SLC24A4, HNRNPUL2, WWC2, MEDAG, TNFAIP6, ZNF835, NKD2, NDUFS6, TTLL6, DNASE1L3, PFDN2, FLT1, KDR, TUFT1, CCDC141, PSMG1, RIPOR3, SH2D3C, UQCRHL, COL1A1, ACTR2, APC2, ZNF304, S100A11, PIGR, OGN, CD74, HERC5, PCDHAC2, SLC14A1, MARVELD3, KRT7, PLAAT5, ICA1, FSHR, TLL1, FAM153A, ISM1, MPZ, FRZB, OR2W3, GSTA1, SLC47A1, CLEC18A, TLCD2, SPTLC3, KCNQ5, S1PR5, PPP1R36, HS3ST3B1, IFIH1, GPNMB, ITSN2, DMBX1, RASGRP4, TTN, MPPED1, NCMAP, HCLS1, ADAM11, SERPINF1, RAB2B, IFITM1, NXPH1, CASP8, TAS1R3, CAVIN1, TLR1, FAT2, TAX1BP1, KLHL35, CNTN5, XBP1, CDKN2B, COL6A3, SLC6A20, DNAJB9, GPR139, EIF5AL1, GSX1, TMEM191B, PRICKLE1, IGIP, FUS, CDK15, FAT4, SSTR3, TSLIG3A, CES3, SLC6A5, SKAP2, PTF1A, HOXD4, GDPD3, CCDC154, COLEC12, NOS2, BTG2, CAV2, GCNT1, IQSEC3, ZPLD1, PDIA2, DDI2, TLX3, CCDC47, COL20A1, GPR183, IGF2, TEK, ARHGAP11B, PCTP, TEX2, SCN4B, OTP, PRKCQ, ATP12A, DAZL, CCDC177, RAB11FIP1, PGRMC2, DES, MICALL2, CLEC12A, TRIM58, TMEM52B, PARP9, RHNO1, PLB1, C3, HOOK1, OSR1, CFAP77, KIF25, KLK10, PLCH2, ABO, PFKP, TFCP2L1, GBP2, STOM, LRRN4, DGKH, FAM110C, NR5A1, BRINP3, TMEM263, ARSI, TAFA5, HUNK, SAMD9, DAPP1, DSP, CBARP, C1orf105, PMP22, DYNLT4, OSBP, DHH, NNMT, RASA4B, PTGES, VAMP8, ERVH48-1, TRARG1, PRDM6, ADGRA1, MAPK8IP2, EPHA6, PCOLCE, STON1-GTF2A1L, PODNL1, GNG11, SYNM, EPHA10, GRID2, SYNE1, PLD5, TLN2, GOLGA8N, SLC19A3, RHPN2, DKK2, FMN1, PLD1, LXN, CASP1, ERFL, FIBIN, C1QTNF7, NSG2, PHF21B, BDKRB2, CPNE5, HOXD8, FMO4, MT-ND4L, SLCO4C1, SCRT1, FAM171A2, MAPK11, PCDHA1, GABRB2, PPIB, NAT2, CASP4, ANKRD55, NNAT, SERINC4, RPS6KL1, GPR153, NECTIN4, MS4A8, CAPN8, GPR12, ABI3BP, ACVRL1, CLEC12B, PAQR5, DDX60L, SLFN13, GLT1D1, FCHO1, SEMA6B, MDGA1, SLIT3, PTK2B, SFTPD, BEND6, HPSE, GRHL2, GLP2R, UBL5, NRARP, CHMP4B, PKHD1, MBP, WNT7A, NKAIN4, SERPINE3, DSC2, CFI, ZYG11A, WFDC3, SEMA5B, MATN2, GIMAP4, SPMIP8, RUNX1, PTPRQ, GALNT5, ANKRD22, RAC2, CNGB1, JADE1, TRIML2, CARD11, IFIT2, GUCY1A1, HOXA13, LAYN, RADIL, ADRB3, OAS2, TMEM200A, CHST5, GAR1, UBE2K, MMP19, CDC42EP3, SEPTIN4, SAXO4, PPFIBP1, PARM1, RCOR2, KLHDC8A, ATP7B, WNT10B, MAMDC4, ANXA11, ANKK1, CLEC7A, CD70, ANXA8L1, TPBG, LMCD1, DMKN, LRAT, AKAIN1, HOXA4, BANK1, CXCL8, L1TD1, EIF5A, PLEK2, FAM107A, SETD7, TWIST1, PEA15, SGK3, C4orf51, TBX4, VSNL1, CHGA, GRM8, ARHGEF5, CATSPERB, GRB2, PTPRB, PLA2R1, CLIC6, RASSF9, NPY, STING1, CHKB, PTGER4, PLA2G4B, TLX1, AKR1E2, WNT6, SMN1, KLHL1, ZNF217, CCDC68, TENT5B, DRGX, DDX21, FOXD1, GATA3, NR2E1, CMKLR1, GHR, ALDH1L1, MT-ND4, TP63, ART4, ANGPTL2, S100A9, CENPF, NPTX1, ELFN2, COL21A1, CXCL14, CEBPZ, B3GAT1, KCNIP4, KCNE4, THEM4, SETD9, ITGB1, INHBA, SH2D4A, B3GALT5, RAB37, SLIRP, CPVL, TTYH1, AKAP5, GDF6, OR10G8, TSLIG3B, MB, OR2A7, C7, HTR1B, ZNF831, MYADML2, OLFM3, HTR6, MT1H, LRRC4B, MT2A, CAV1, ABCC3, ARMC12, OGFRL1, SNX2, RERG, RBM20, OR10G4, ZFPM2, SLC12A3, RSPO4, SMPD3, PKP3, RAMP2, ADGRE2, SYT6, OR2L3, ALDOB, ETS1, MT-ATP8, DSG4, FZD10, PKHD1L1, IL1B, HHLA1, WNT8A, POSTN, OR6A2, UPF2, CCDC192, RRS1, SH3GL3, DNTTIP1, SVEP1, FOXF1, CD44, PTGS2, SELL, MROH6, GRIP2, CD69, WNT7B, MT-ND3, CTSZ, TNFSF15, CHRNA2, ADARB2, TPPP, IL6ST, SLC22A2, ADGRB1, C6orf132, POU5F1, DOCK2, ANKRD13B, IFI44, CRYBG1, IGSF11, GRM2, SLC66A3, ADGRL4, SRL, DPP4, TXK, HNRNPF, SMARCA2, CCDC178, KCNK6, ZNF600, SUPT6H, KIAA0040, USP53, ALX3, HSP90B1, CYSLTR2, LGI4, ITPR2, GAS2L2, ERVFRD-1, CHRNA9, MFAP4, KCNH3, GBP4, ABCC8, MYLK4, PRSS16, CHRNA4, MT1G, CGNL1, SLC5A7, CHRM2, NPPC, LHX5, DENR, BIRC3, CD300E, DPYSL4, C4orf54, SOX21, IRAK3, MYLK3, BMPR1B, CORIN, GSTM5, PPARG, PLCXD3, PHOX2B, ERRFI1, TCF21, FLNB, ELAVL3, ANKRD33B, NCBP2, ALOX15, GRIN2A, LAMA2, LAMA3, GALNT6, S100A14, LOC102724023, SLC32A1, NRG4, TRPC6, COBLL1, H2AC15, ZFP62, CPXM2, TNFAIP3, CEMIP, NEK5, HOXD1, BARX2, HSPA2, GRP, SKOR1, PRRT2, CCDC169, LBX1, AP3B1, TFPI2, DOCK5, MSI1, CELF3, ZHX3, ASIC1, FAIM2, NMI, CHSY3, INHBB, GALNT9, XAF1, BICDL2, KCNS3, PAX6, UBQLNL, TAFA4, BARHL1, ARHGAP24, ITGA1, IL1R1, HHATL, HSPB6, FBXL8, CCDC80, COL6A5, EFNA2, TSHZ3, SCNN1D, ADAP1, ERICH3, CASP10, APOBEC3G, PIK3CG, SELP, TLR3, SLC6A2, MYT1, ACOT13, DIPK1C
Column: mmc2.xlsx-DEGs_day20-PvsWT-Gene

Genes (1207): CMYA5, ETV3, NPTX1, NRG4, LGALS1, HUNK, ANKRD18B, GRM8, CR1L, PAIP2B, RASSF9, PROB1, CGN, ACOT11, CDH1, HOXC8, KIAA0040, KCNIP4, KCNJ15, EPAS1, TRIM73, TBC1D4, MYCT1, ANKRD33B, GAS2L2, CERS3, ASIC1, FHL2, PTF1A, FCHO1, CELSR2, EIF5AL1, CLEC1B, SLC22A2, TNFSF15, PAQR5, PDLIM1, HERC6, LTBR, SCNN1D, ME1, FAT4, DENR, GRHL2, EBI3, OGFRL1, RYR2, MYH15, ADGRB1, SMPD3, GAR1, GALNT5, COLEC10, MATN2, ZDHHC11B, PDIA2, SPINK1, CENPF, CCDC47, RBKS, NXPH1, PTPRB, DOCK9, GPR139, ZNF600, GDPD3, CD300E, CFI, GUCY1A1, NOMO3, FGFBP1, TRIM58, CACNG2, PDE7B, HOXD4, PDE6A, GXYLT2, RGMA, ACOT13, C1QTNF7, FUS, STYK1, CEMIP, CHRND, INSM1, LXN, TTLL6, RUNDC3A, PPIB, FSHR, KDR, GOLGB1, LOC102724159, CASKIN1, SERPINF1, FOXB1, CHRNA4, CHRM2, CAV1, CHST4, HSPB6, PPL, DES, GJA1, PKHD1L1, HOXD3, JADE1, CDH23, CAV2, FLT1, APOL4, RHPN2, SACK1B, GLT1D1, ZNF593OS, HOXD1, OAS1, DGKH, PODNL1, HTR1E, ZC3HAV1, OR6A2, CCDC198, HOXD10, IL1R1, FNDC1, EIF5A, ZNF850, CRYZ, UBL5, PKP3, SYK, TBX10, KLF9, S1PR5, F3, SLC66A3, PFKP, SLC28A3, FAM222A, TPBG, CBR3, HOXA4, ARHGEF35, COL1A1, ADRB3, VSNL1, FILIP1L, DRGX, SRGN, LRAT, SLC25A13, BICDL2, CYP24A1, THRAP3, ZSCAN1, KRT80, OR2W3, MYL9, RPS6KL1, LUM, AFF1, SEC24D, SLIT3, ELFN2, ERICH3, HOXA9, NPPC, TFPI2, SYNM, SLC24A4, LGI4, FUT6, LAMA3, SAMD12, NAT16, POU4F2, BRICD5, CCDC177, NPNT, HSP90B1, PTGER2, RPL12, ADAMTSL3, ACAN, ZNF831, DPYSL4, CCDC141, GCNT4, BRSK2, UTP3, ISM1, SAMD3, SEPTIN4, PHOX2B, FAM171A2, MUC3A, S100A11, COPZ1, SEMA3E, KRT10, HOXD13, XBP1, MET, PHF21B, NPY, SCRT2, PLEK2, C4orf54, INHBB, GPR87, FABP5, CFAP77, ASB16, DRD4, MOG, IGFBP3, EHD2, ASIC4, TMPRSS9, ZNF217, FMN1, PCOLCE, RAX, ANGPTL1, PLD5, CPED1, BANK1, NAA20, TRIM74, TEX2, SMN1, HAND1, DSP, MS4A8, PLEKHG5, EIF3C, SDK2, MEX3B, CHGA, TINF2, RELN, STING1, OLFM3, SIGLEC10, LYN, CGNL1, TMED9, UBE2K, NKAIN1, RIPOR3, HERC5, ZFP62, HNRNPF, ITGA8, BDKRB2, ARSI, PLCH2, PCTP, GATA3, EPCIP, DBX2, RRS1, SNX2, CRYBG1, SHFL, PLAAT5, ITGA1, DSC2, CNTN5, LIMA1, CPVL, KIF25, RBPMS2, DKK2, LAMP3, PALM3, VDR, SMPDL3B, MUC15, PARP14, PRR16, MT1E, SEMA5B, CCDC169, ARAP2, NPDC1, SEMA6B, COLEC12, SLC24A2, RIMBP2, OLFML1, PRDM6, CTSZ, ALDH1L1, AGTR1, RAD51, TNFRSF25, BOC, CD2AP, CEBPZ, HOXC10, SLC47A1, BCO2, CLEC7A, PKD2L2, PLCXD3, ARL11, HOXA5, WT1, LFNG, CTAGE15, SLC6A5, SLC22A3, ARHGDIB, MAPK15, HLA-DRB1, LRRN4, PRSS33, B3GALT5, H3C12, ANKDD1B, BRINP3, IGFL4, ARF6, OSR1, BST2, CAVIN2, FBXO2, CPNE5, SLC12A3, C1S, NDUFS5, SPPL2B, PLA2G4B, FOXD2, FAM153A, LYPD3, APOBEC3G, PDE1B, HES5, PARP9, RASA4B, GBP4, CNTFR, SETD7, CCNI2, JPH1, RAB11FIP1, DGCR6, ALOX15, COL21A1, SLFN13, CCDC68, TFCP2L1, APBB1IP, IL6ST, NAPSA, MMP19, SCN4B, FLNB, CBARP, TLX1, CHSY3, TENT5B, NEK5, THEM4, ALDH1B1, GSTM5, SP110, ADCY10, CHST9, GPR153, SLCO2A1, CNTN6, PRRT2, ACTL6B, BAIAP3, CORIN, RADIL, SLFN11, PRLR, PTGER1, CST4, COL17A1, CD74, RBP7, SELP, GPNMB, UTF1, NLRP7, HAND2, GPR183, JMJD7-PLA2G4B, FZD9, SGMS2, RASEF, HES4, IGSF11, FAT2, C1orf105, SOX10, MBP, L1TD1, SVEP1, SLC17A7, PON3, CBLN1, SP140L, CDKN2B, DDR2, OLR1, KCNK6, PTAFR, DMRTA1, HCAR3, KIF26B, ADGRE2, HNMT, AGBL1, MN1, HOOK1, IFIT1, MME, MITF, GDF6, SOX1, TAS1R3, SGSM3, SH3GL3, CD70, PPP1R3B, WNT6, GPM6A, NYAP1, GSTA1, PKHD1, SMOC1, RBFOX1, MAPK8IP2, CLEC12B, SH3BP5, IL1B, TMCO4, GSX1, EDN3, NUCLEOLIN, OR2L2, SYT10, C4orf51, NTN1, SSTR3, LINGO3, TUFT1, PTPRN2, PRRX1, RPL36AL, GPRC5A, SEPHS2, TMEM200A, SOX21, MCU, ELAPOR1, RNF20, ZNF860, SCRT1, ATP12A, PCDHA1, DNAJB9, LMTK1, UBL4B, NSG2, PLA2R1, FXYD5, PRKCQ, ARMC12, GSTO1, SMCO3, RGS5, AQP4, NRBP2, MROH6, THBD, GPC5, ETS1, ITGB1, HSPA6, KCNF1, CCT7, HOXD8, SPTLC3, DNASE1L3, DNTTIP1, TMEM191B, HTR1B, TMEM263, LIN28A, GLIPR1, APCDD1L, WFDC3, GRIP2, FAM107A, FHIP1A, KCNE4, CLEC18A, MAN1A1, KCNS3, DDI2, C2CD4B, DMBX1, RPS27, SETD9, PRICKLE1, SLC30A2, AKR1B10, SKOR1, ADAM11, PTGER4, NAT2, FMO1, FMO4, GPR17, HSPA2, NCBP2, LOC102724200, HHATL, NID2, PCK1, SP100, NDRG4, PABIR1, MYO5C, TAGAP, ANXA1, PDLIM3, POSTN, GIMAP4, OGN, CCDC80, TBX4, ITPR2, RSPO4, CAPG, H4C11, RAB2B, MAMDC4, TCF21, COL6A3, TWIST1, FOXD1, EFS, WNT7A, IGF2, CHMP4B, WFDC10B, MOV10L1, RAB1A, SWAP70, REM2, SERPINE1, RCOR2, C7, DSG3, MARCHF4, TNFRSF9, DSG4, IFITM1, GLT8D2, LOC102724023, ARHGAP8, SLC19A3, WSCD1, COL3A1, NRARP, IQSEC3, TLR1, SLC6A20, LRRC4B, NCAN, COL1A2, AHNAK, RUNX2, ZNF469, MICALL2, TLX3, ERVH48-1, KCNH3, GRP, CMKLR1, PHACTR2, ANO8, HDAC1, AP3B1, SYNE1, ERVFRD-1, LRRC63, URAD, ZPLD1, OSBP, CCDC154, BDKRB1, STOM, CRTAP, MDH2, KRT23, IGSF10, BMP10, ZNF835, SGK3, PDIA6, C3, PIDD1, NHLH2, HOXB7, XAF1, ZNF317, SERPINB9, UQCRHL, CAVIN1, SAXO4, SAMD9, PIK3C2G, SYT6, TMPRSS4, HS3ST2, HOXA10, ARHGAP29, APOL1, PEA15, PARM1, SHOC1, HTR7, OR4D5, CD14, OR8D4, COL5A2, TNFAIP6, TBC1D3L, TUBB3, IL6R, OR2L3, NTRK1, PDE2A, SLIT1, CSGALNACT1, MYRF, PKP2, MYO15A, AKR1E2, CLEC12A, BEND6, PPARG, CRYBA1, IL32, GHR, FAIM2, ADAMTS1, GBP1, TSLIG3A, NPY2R, TRANK1, CXCL12, GCNT1, SPRR2F, PRNP, CHST5, SERINC4, ITGB3, HHLA1, OAS2, CARD11, DDX21, LAG3, ADARB2, LGALS4, EMX2, CXCL5, SRL, ABCC8, TC2N, ZYG11A, DNTTIP2, SLIRP, HOXC4, FGFBP3, KLK13, PYCARD, SMIM18, METRN, HPSE2, CNGB1, TTBK1, NKAIN4, SH3BGRL3, CYP2E1, DYNLT4, PIGR, PCDHAC2, RGS20, KCNT1, BTG2, MGAM2, HPSE, MCOLN3, OXSR1, KCNQ5, MDGA1, CLDN1, GALNT9, SERINC5, PODXL, AKAP12, MT1H, IL7R, UPF2, OTX1, SELL, HTR1A, MB, HS3ST3B1, ANXA8L1, CMTM5, PALM, MSI1, FKBP14, SIX6, GLP2R, TLR3, KCNH4, RHBDL3, ANXA11, APLP1, MYADML2, HNRNPUL2, SCEL, COL6A5, ARHGAP31, FZD10, RAB13, IFI44, CASP4, ERRFI1, RHPN1, CXCL1, COBL, LTB, EZR, PAX6, CXCL14, TRDN, ART4, COL20A1, SYNPO2, CFH, NR3C1, CES3, PTPRQ, GRID2, DSG1, CNKSR3, WDR97, ELFN1, GNA14, CD300A, SFTPD, CCDC9B, CD52, EPHA10, ICA1, ZNF37A, NFIA, RPL9, MRPL23, TCAP, OR56A1, CD69, DOC2B, IRAK3, DIPK1C, ATP8B4, GBP2, SP9, CRX, OLFML3, SLC40A1, PSMG1, SLC32A1, ADM5, WNT7B, NR5A1, SLC39A2, PPARGC1B, FYB1, ASCL5, CCDC192, TLCD3B, HGF, DHH, RGPD2, NPIPB12, OAS3, MMP17, CLDN9, IQGAP2, ACAP3, SRCIN1, OR2A7, AKAIN1, ACVRL1, DMKN, KDELR3, CDC42EP3, SIX5, MCTP2, MT2A, VSIR, SH3RF2, LOC102723475, SFT2D2, KCNN4, KLHL1, GAD2, SLC30A8, ME3, ZNF304, CCN4, JCAD, ADTRP, ROBO3, BARX2, TDO2, PMP22, RASGRP4, RBM20, TMEM117, ARHGAP24, KLHL31, IRX1, LAMB4, ING2, DSC3, MR1, ATP7B, TP63, CASP8, ARHGAP11B, CHRNA9, IRX2, MYH6, TTC9B, DSG2, CHKB, SKAP2, MEDAG, MUC16, NOTCH2NLA, TMT1A, CPXM2, LOC102724594, TLL1, CD38, SH2D3C, RAMP2, COBLL1, ARHGEF3, DTX1, FRZB, ERG, SLC16A12, GNG11, SLC16A10, ANGPTL2, SPHK1, ST6GALNAC3, PPARA, ANKRD55, TMEM272, PRSS16, TRARG1, ARHGEF4, NNAT, TSHZ3, CASP1, TLN2, RAB37, RHNO1, LRP1B, SNCAIP, WNT8A, STEAP2, CAPN8, RRH, GRB2, FGF7, SUPT6H, GOLGA8N, KRT7, TMEM52B, PLAAT4, DPP4, PLD1, TPPP, ITGA11, MYLK3, POU5F1B, JARID2, SLC14A1, IL18, TDRD5, PABPC3, GRM2, GPR12, LRRC2, PPTC7, PTK2B, ADAP1, SCUBE2, NOS2, WNT10B, PFDN2, OR10G4, PPIC, S100A9, PCDHAC1, HNRNPA1L3, ALDOB, ARHGEF28, HTR6, PROCR, GOLGA6L10, LYVE1, PRSS22, FLNC, ZFPM2, PCMTD2, AMIGO2, MLKL, MPZ, SLC6A13, LACC1, CES1, CD44, IL1A, ITSN2, TRPC6, CREB3L1, PSTPIP1, TBX20, ABI3BP, CHRNA2, LMO1, MCOLN2, CNTNAP3B, PHYHIPL, UNCX, RWDD2B, ANKK1, SCRN1, PGR, BOLA2B, DAPP1, IFIH1, NNMT, B3GAT1, POU5F1, SLCO4C1, VAMP8, DCN, POU3F1, ZNF697, MAP3K5, BDNF, HNRNPA1, TLCD2, S100A14, MYLK4, C1QTNF12, LBX1, OTP, RLBP1, C22orf42, EFNA2, BNC2, DRC11, KLHDC8A, TXK, NFIC, OSTF1, GABRB2, CARD16, GALNT6, WWC2, USP53, ADGRA1, PDGFRA, CYSLTR2, GALNT10, TAP2, MAPT, IFIT3, MYT1, CLIC6, BMPR1B, KCNJ3, MARVELD3, MYOCD, TTN, ABHD12B, CPLX1, RERG, NCMAP, HLA-DRB5, MGP, IL18R1, C6orf132, DRD1, PIK3CG, CTSV, PON1, SLC6A2, UGP2, SOX6, DOCK2, CASP10, NIPAL3, MUC4, MYO7B, PGRMC2, KIRREL2, MT1G, ABCA3, HOXB8, NFKBIZ, CPO, NR2F1, GALR1, KLK7, PLAAT3, CDH3, HOXA13, RAB31, SPMIP8, ACTR2, SLC5A7, COL14A1, TF, ABCC3, SLC52A1, FBXL8, ANKRD1, DSC1, TAFA5, UBQLNL, LAMA2, TNFAIP3, TSLIG3B, OLFM1, HDAC10, PTGES, WNT2, IL2RB, AKAP5, TMEM119, ERAP2, H4C1, GRIN2A, OR10G8, MFSD6L, ANKRD13B, PPP1R36, ZNF219, NECTIN4, THBS1, CAMK2B, CRISPLD2, NDUFS6, OPRK1, PPFIBP1, TAX1BP1, F5, SMARCA2, LAYN, LSM14A, SERF1A, NFIX, FAM124B, BARHL1, DBI, LMCD1, ZHX3, DNASE2, SACK1A, PDE11A, TLR6, PLB1, ENTPD3, CLEC18C, CFHR3, APC2, VSX1, KLK10, BRSK1, ARHGAP28, CPT1B, CLEC2B, LHX5, GPC2, MAPK11, FAM110C, AARD, RESF1, CXCL8, IFIT2, ONECUT3, EXPH5, CFD, ABCC5, ARHGEF5, MPPED1, DLL1, TH, NPPB, CTSL, EPHA6, PKD1, B4GALT5, HCLS1, RTN4RL1, PRKD1, RUNX1, NKD2, COL6A6, CDK15, KLKB1, MTNR1A, ADGRL4, AMOTL1, NTN5, IGIP, TRIML2, RAMP1, FAM181A, TEK, TAFA4, HK1, ERFL, RAC2, HOXA11, CARMIL3, COPS6, ITPR1, TLX2, TTYH1, SVOPL, MFAP4, SIK1, COL13A1, LURAP1L, PDZRN3, CATSPERB, BMERB1, KCNE3, CTXN3, BNC1, ARHGAP22, OSTN, KLHL35, ENPP1, FLT3, SAMD4A, ABAT, DOCK5, ELAVL3, ABO, ALX3, FOXF1, CELF3, NR2E1, DAZL, POU3F3, GM2A, DDX60L, STON1-GTF2A1L, TYW3, LIMS1, GALNT16, CCDC178, SEPTIN5, BIRC3, INHBA, ANKRD22, ALPK2, RAB38, NMI, YPEL4, PRDM8, PTGS2, SH2D4A, ELF1, C20orf203, SERPINE3, ABCG2, RASGEF1C, RPL11, H2AC15, CAPNS2, FIBIN
Column: mmc2.xlsx-DEGs_day20-PvsWT-Ensembl_ID

Genes (1500): RPL11, DGCR6, FRZB, WNT2, TDRD7, GDAP1L1, HTR3A, PDGFRA, TBX20, IL2RB, HOXA10, TSPAN1, CEACAM6, ADGRD2, CLEC18A, SCGN, NPAP1, CD44, NEDD4, EGR2, C1QTNF12, AKR1C3, ERVH48-1, CDKN2A, IGFL2, APC2, CTSV, OR2L2, MAFA, C6orf141, CASP1, ALDH1A3, ADGRG6, EIF2S3B, XBP1, LIPH, ISLR2, PABPC3, CAPN8, RASSF3, LYVE1, NIPAL4, GBP2, SMIM3, SPAG4, OR2A7, ACVRL1, SKOR1, CSMD1, LRRC8E, BMP10, ADH6, TMC5, NFE2L3, SLC30A8, HEG1, TBC1D4, HHLA2, MFSD6L, CHRNA2, LRRN4, AOC1, TLR6, HERC5, GRHL3, CRIP1, TBC1D3L, TAFA5, CXCL1, IL6R, MTTP, PSMB10, ZNF219, GSTM5, LAP3, CACNG7, MAB21L4, FGF7, ARSI, EPCAM, CYP3A5, EPGN, SSTR5, KRT4, CREB3L2, B3GALT5, AREG, PRR15L, ANXA9, CCDC177, TFAP2C, SLAMF1, GGT5, IL7R, RAB7B, CDKN2B, ISG15, ELF5, COL3A1, APOB, TEX15, GRIN3B, TNFSF10, GSTO1, DOC2B, JPH1, ALKAL2, PMP22, GPC2, COLEC11, TAGLN, ERICH3, SOX6, HLA-A, LHX5, PXK, ZNF835, CNTN6, SGK3, ITGB4, SLC34A2, IYD, RHPN1, ASPNAT, FGL2, ITPR2, MRC1, WFDC3, MCOLN2, TFPI2, SYK, PSMB8, SIT1, TMEM145, RNF144B, GRHL2, PLA2G4B, MBOAT4, CAPNS2, ASCL5, ACSM3, PCED1B, GDF3, RWDD2B, SDR16C5, BFSP1, CCNA1, CCN4, COL16A1, LGR6, TOX, GPRC5A, THBD, TNC, ERP27, ACTA2, KDR, GSAP, MEP1A, MOV10L1, SLFN13, IGIP, KCNC3, MACC1, CACNA2D3, CRYZ, CYP2W1, FGB, GSDMD, BCL2A1, UPK1B, A2ML1, ST6GALNAC1, INHBA, ACOX2, NDUFS5, VRK2, FAM24B, ADAMTS15, DOCK9, MMP9, SULT1E1, LPO, DMRTA1, FGD6, EPHA1, COL1A1, F2RL1, TNFRSF12A, GCNT1, CCDC141, LYPD1, ESRP1, SERPINB9, AMBP, LINGO3, DOCK5, GPR87, LAPTM5, KCNQ5, PLSCR1, PPL, FBXL16, KLK10, PRLR, SP9, IL11, HLA-DRA, RUNX2, MGAM2, ANKDD1B, NEXN, MYL9, SCIN, SKOR2, CNGB1, ALPK1, LOX, DPP4, NKAIN4, SLC16A4, VDR, OGFRL1, GBP6, PEAR1, COL6A5, LGALS3, HOXB6, TAPBPL, KCNE4, ITLN2, CRYZL2P-SEC16B, OSMR, A2M, SDC4, ZFP62, ERBB3, PSD4, RCOR2, SLIT3, THAP2, MUC4, GABRP, MET, ACOT11, KRT23, PLEK2, COL1A2, MT-ATP8, CTSL, CARNS1, SGMS2, ADAMTS1, SEZ6, PLA2G4F, KLHL31, SMAGP, LUM, SLPI, FAM163A, RPL9, ZNF750, HLA-DRB1, PAMR1, SMPDL3A, OR10G4, IQGAP1, MLPH, DMTN, SLC6A5, ODAM, AGMAT, TRPM8, NOMO3, CLRN3, B4GALT1, ECM2, OR4D5, KIAA0040, GRIN1, CNTFR, PLAU, WDR97, TUBB3, SYT3, MICAL2, SLFN12, SERINC5, PPARA, NLRC5, MX2, CCDC178, NLRP7, DCN, ARHGAP29, NKX6-2, GALNT5, VSIR, SIX2, SACK1A, PRRT2, SOX21, C1QTNF7, PHACTR2, NPFFR2, HOXD10, PERP, CHST5, TTYH1, DLK1, PRAM1, SLC25A45, ANTKMT, BNIP5, CEACAM5, PCSK5, CALCR, ITGB3, FCGR2A, APOL6, RASEF, MUC2, MT-ND2, THBS1, GHR, SYNPO, SLC17A4, CD109, IL6ST, FBP1, ATP8B1, C19orf81, OR2L8, HSPA2, LSP1, SP110, PARP12, TLR2, PRR9, THBS2, HES4, CXCL14, USP18, CCDC154, GNA15, SLC47A1, LOC102724594, NUCLEOLIN, DPEP1, IFIT2, PCDHAC2, TBC1D2, OSTN, LTBP2, FAM181A, AGMO, F2RL2, CPA1, MROH6, BDKRB2, DNAJC5G, NAT16, LGALS2, RAC2, CCDC192, MMP1, NR2F1, CLCA1, BRSK1, DDX60L, TNFAIP6, IRAK4, PFDN2, LAMC2, HPSE2, MYL4, FEZF1, PLB1, PRICKLE1, LHX1, IFI35, OGN, IFI44L, IFITM2, S100P, CD40, OR2L5, DAPP1, LRAT, SH2D4A, GBP1, SDR42E1, EIF5A, GPX2, GRIK3, STMND1, CASP12, PARP9, SLIT1, LPAR1, CYP2B6, KRT17, NRARP, DUOX2, TCAP, TLR1, ASB4, SLC66A3, SACK1H, MT1E, RAB19, KNDC1, SLC6A4, FAT2, ANXA8, SLC30A2, OLR1, SAMD12, AVPR1A, LURAP1L, MYLK4, IRX4, CATSPERB, LOXL4, RTN4R, F5, ANXA8L1, RSAD2, ANXA10, ABCA6, HLA-F, ELAVL3, ASCL2, KYNU, PDIA2, ABCB1, SLC32A1, SLC5A9, SPR, SPRR3, GOLGB1, REM2, PDLIM1, RPL36AL, SLC9A2, BIRC3, EHD2, BNC1, NPR3, DMRT3, TMPRSS4, IFITM3, DBX1, PADI3, MT2A, SLC6A13, NAALADL2, ARHGAP11B, PKP1, IQGAP2, ZNF600, SLC28A3, CMPK2, NECTIN4, HPGD, POU2F2, SIM2, EPAS1, MSR1, RIN3, SH3BP5, CNKSR3, BDNF, AQP1, MT-ND3, SP6, PDGFRL, ALDOA, SP8, STAT6, LCN15, POU3F3, CLDN6, RGMA, FGF5, TXNRD3, C3AR1, ADAMTS9, COL4A4, NR5A1, NPY2R, SELENOP, GALNT9, TACSTD2, IFITM1, DMBT1, ADGRB1, DCBLD1, IL22RA1, RIPK3, ARHGEF3, LCP1, OR51B2, TMEM154, GSN, GJB3, GSX1, CTSH, EGFLAM, GAD1, TENT5A, TRIM22, OR10G8, C3, ONECUT3, MT-CO3, FZD9, KRT7, OR2AK2, LACC1, ADAM28, EFEMP1, LYN, ANKS4B, ARHGAP18, OR8D4, PDXP, NUGGC, HMOX1, SLC7A8, IFIT1, HTATIP2, CAVIN1, DDX60, ESM1, TRPM6, AGTR1, MAT1A, IGSF10, RBFOX3, COL5A1, HSD3B2, S100A6, SYT8, OVCH2, MFNG, BST2, AHNAK, NTSR1, FNDC11, IL33R, CCDC68, HOXB5, KIAA1217, ANXA3, CDK15, IFI16, NR1H4, PIGR, COBLL1, MS4A15, UGP2, IL1A, S100A10, EZR, ENTREP1, S100A14, PRSS53, FMOD, ABI3BP, APOL2, BRSK2, CBLC, C1R, STEAP4, CRISPLD2, TMEM52B, TMT1B, CALY, FMO4, LRRC10B, TMEM51, RHBDF2, ACOT13, S100A8, PAX8, ANKRD18B, SLC5A12, PCARE, PTER, IRX2, ME1, TH, SMCO3, GUCY2C, PRSS2, TLR3, EXPH5, RNF223, TMEM151B, OR52K1, RIPOR3, CFH, SOX10, DUOXA2, FREM1, PLEKHG3, SLA, CNTNAP3C, TGFB3, KCNQ2, PCDHAC1, MYT1, ESPN, ARHGAP10, FAM181B, TRIM29, KRT5, AKAP5, FNDC3B, UGT2B7, C4B, B2M, LOC102723475, RAMP1, VIPR1, LIMA1, ANXA11, VPS37D, CPVL, IRAG2, IFI44, S1PR3, AKR1B15, LAYN, METRN, CHSY3, SLC2A5, MFAP4, P2RY2, TRANK1, F13A1, CTSS, MRPL23, ZNF37A, TNFRSF1A, PAX5, EGFR, DSG4, L1TD1, MYOCD, SAMD9L, DLL4, SBSPON, HTRA3, TXK, ADTRP, BTC, SLC35F4, IL18, HRH3, CREB3L1, CRB3, ADAM12, FABP1, TMPRSS9, RNF213, ADGRE2, SH2D3C, HOXC8, PPIC, TPBG, VIPR2, ARHGAP28, SMOC2, PRSS3, UNCX, SLC40A1, NOTCH2NLA, TC2N, HPSE, CD52, TNFAIP3, FCGRT, HFE, GAL3ST4, CLEC12A, OSTF1, COL4A1, CFI, STOM, ADH1C, PERCC1, UPK3B, APBB1IP, SLC26A3, GIPC2, TINAGL1, SPARC, UGT3A1, PPARG, ATP1A1, TNFSF12, SLC15A3, GBP3, CCDC188, CD8B, ENPP1, SRCIN1, CYP4B1, BICDL2, TBX15, CARD16, PRSS12, PTGIS, POGLUT3, SPON2, IP6K3, AMIGO2, TCN1, ITGA11, VSTM4, HAPLN1, IL15RA, ANKRD22, LAG3, NTN1, CD248, NIPAL1, TRIM56, GXYLT2, UBA7, CDC50B, LRRC19, ERVFRD-1, FILIP1L, MT-CYB, PTF1A, RHBDL1, BHLHE23, VNN1, TTPA, MUC15, MEDAG, CYB5R2, ELOVL7, SLC12A5, SLC10A2, CD74, RASD2, SPRR2F, NABP1, PLGLB2, PPFIBP2, SLC2A9, H3C12, GABRR1, DTX3L, COXFA4L3, EHF, SEPTIN5, MUC19, PTGS2, JADE2, TMT1A, TRIM38, ANXA4, HES5, RAMP2, AKR1E2, TRPV6, HOXD9, ASGR2, TDO2, UBQLNL, FLT1, FLNB, PRSS22, TMEM59L, GCOM1, CTAGE4, ARHGDIB, LFNG, MME, STON1-GTF2A1L, ITPRID1, GP5, COL5A2, G0S2, BDKRB1, PKP3, TTLL6, WNT10A, MPZL3, ZAP70, ESRP2, STAT1, PLA2G12B, SERPINB1, MTFP1, RASSF6, HERC6, MCOLN3, SHD, FAM114A1, IKBKE, OR2L3, CXCL16, APOBEC3C, NRG4, SEMA3E, ACY3, SLC30A3, CYP24A1, DOCK2, PHETA2, PLPPR3, SCNN1A, AGR2, DHX58, AKR1B10, PLAT, CASP8, FLT3, FBXO32, SLC14A2, NHERF1, KRT18, IL1B, EEF1A2, ERAP2, HSPB6, ADGRA2, P4HA3, MT1G, MYO5C, EIF2AK2, CSF3R, GLT1D1, CASKIN1, VIL1, PACSIN3, CSRP1, FERMT1, ARL11, SETD9, ISM1, EMILIN1, CHI3L1, COLEC10, SLC51A, SP100, TFPI, TLCD3B, ARAP2, LYZ, SLN, PROB1, HOXA9, STING1, CXCL5, TAGAP, RGR, DRAM1, TBC1D3, PARP14, IL31RA, RUNX1, MMP17, ABO, NNAT, GAD2, SACK1B, AKAP12, AKR1D1, MALRD1, RAB13, KLKB1, PDE6A, HCLS1, ZNF217, MALL, LMCD1, OR5P3, SERPINA1, KL, CLEC7A, SERF1A, ATP10B, ART4, PNOC, FGA, MLKL, PPFIA4, DSC1, ETV7, SCEL, SAMD9, CMTM5, IFIH1, VSIG2, CCDC9B, DSG2, SLFN11, NPDC1, ADGRF1, H4C1, DSG3, HSPB7, PON3, TCF21, ARHGEF5, TEK, COL12A1, ATP8B4, RBP4, RAB25, VAMP8, RCAN1, MT-ND1, S1PR5, FGL1, ADARB2, NPM2, MITF, S100A9, PKD1, COL17A1, SHFL, UQCRHL, EBI3, TGFB1, OASL, DMKN, PLSCR4, ICAM1, HLA-DRB5, RIPK1, C6orf132, P2RX5, FOSL2, SH2D5, LAMC1, TRIM31, IFIT3, CES1, TMEM40, C3orf52, ZNF860, LMO1, FAR2, CERS3, MX1, MMP7, TAL1, IL32, MYO5B, TNFSF15, CLEC1B, SPINT1, TIPE3, KLK13, CDCP1, PODXL, CYP2C9, MEIOB, RTN4RL1, CLEC18C, A1CF, ACSL5, TRIM74, ADAMTSL3, TNS2, COL14A1, PLAAT4, B3GNT3, STARD13, DUSP8, ADAM33, CFTR, GRM2, ABCG2, SLC7A7, NID2, BMPER, ZNF480, BAIAP3, KLRG2, RUMY3, UGT2B17, ZNF503, TGM2, LOC102724023, ADGRA1, AP1S3, CASP4, LNX1, APOL1, IL1RAP, HAND2, OAS1, HNF4G, TRIM55, C1QL4, LGI4, SLC35F2, GLB1L3, SYNJ2, DRC11, SNAI2, APOBEC3B, GBA3, ADRB3, ADAMTSL5, PON1, CD200R1, CPA6, CRTAP, KRT13, NOSTRIN, ARHGAP33, THEM4, SLC52A3, ZC3HAV1, URAD, ST3GAL1, LYPD3, MYADML2, PRSS16, CMKLR1, EMP1, FSHR, MCTP2, KCNE3, FZD10, ERG, SOX8, SERPINE1, SCRT2, LIPC, SLC15A1, STX11, TAP1, ARHGAP27, MARVELD3, GALNT6, MAST1, KIF19, NHERF4, IL18RAP, RAB17, DSC2, ADM5, CLDN4, CLEC2B, CD96, FHL2, MYH15, VWA2, ANXA1, ZNF534, SLC26A4, TMEM200A, CDH23, RNF43, ADH4, SOCS3, TAP2, PLCH2, CTSZ, TMEM229B, LTBR, HLA-DPA1, TSLP, MZB1, IRF6, MEX3B, CTSO, IRF1, CCL20, TLCD2, EVPL, ELF3, ASPA, CXCL11, CXCL10, ITIH3, MOCOS, KRT15, COL6A3, JCAD, GBGT1, ALB, APOBEC3G, IFNE, ETS1, KIRREL2, LAMB4, AJAP1, BMP4, PTPN3, C1QTNF1, TRIM25, RARRES1, PRRG4, RHBG, MMP2, QPCT, OAS2, KANK4, MT-CO2, ANGPTL1, PARM1, ELFN1, PHF21B, FRK, CARD6, SPOCD1, IRX1, OSBPL10, HTRA1, TNFRSF9, RIGI, GALNT10, PRSS51, HOXC10, PITX1, SELL, CP, NPY, MATK, PLD1, TMEM117, TGFBI, ZNF469, PTGES, SULT2A1, IGFBP3, UGT2B15, GJB2, CBARP, IL4R, WNT7B, PRDM13, KRT40, CNTN5, RGS16, TRIM36, FMO1, VTN, GUCY1A1, LAMP3, PRDM6, CCDC92B, AARD, SEMA3G, CAVIN3, FGFBP3, SLC6A12, OLFML3, TMEM215, IGFBP2, IGFN1, HSH2D, ARHGAP31, CSF1R, ACTN3, APOL3, MAMDC4, RIMBP2, DLX1, TG, ANGPTL2, TRIM6, FGG, LAMB1, BTN3A3, NT5E, AOX1, SLC5A7, GBP4, RIOX2, ABCA12, REG4, MT-ND6, ANKUB1, CEBPD, SLC22A3, RASGRP3, SH3RF2, NAPSA, PKP2, CAMK2N2, CYP2J2, FBN1, HAND1, PAPLN, MR1, CLEC1A, CDH17, NFATC2, GLIPR1, CCDC80, TGFBR3, POU5F1, XAF1, PRSS56, HS3ST2, ADGRG7, CXCL2, RERG, TMCO4, EFNA2, PSMB9, MS4A8, HCAR3, GCNT3, BST1, PODN, CA12, PHF11, KRT8, DDR2, CPED1, HAPLN2, MYO7B, S100A11, TWIST1, ELF1, FAP, RAB37, ZFP42, INSC, CARD11, COPZ1, FBLN5, SLC6A1, SFT2D2, CNTNAP3B, IFI6, HLA-DQB1, PRSS35, TMEM121B, SERPINE3, PROCR, MT-ATP6, TFF3, PPFIA3, P3H2, SPINK1, MMP10, SH2D3A, CD55, NNMT, CDH3, ELK3, IL18R1, ICA1, IL33, NFKBIZ, KIF26A, KRT80, ARHGEF38, NRXN2, ITGB6, LXN, ARHGAP8, WNT6, KRT24, TSPAN8, BIK, STYK1, LBX1, EPSTI1, INMT, POSTN, AADAC, HCAR1, COL21A1, SLC12A8, COL6A6, LAMB3, GNAT1, SP140L, LYPD6B, CD38, ALPK2, LAMA3, PTHLH, GOLGA8O, FIBIN, CEMIP, HLA-C, ARHGEF35, NIPAL2, VTCN1, CRISP3, KCNN1, CELF3, CHRNA4, LRG1, AFP, CEACAM1, PROKR2, PTGER2, JPH2, MT-ND4L, PADI1, BANK1, TP63, LCN2, CRYBG1, SLC7A2, SFTPD, MUC17, KDF1, CNGA1, IFI27, SYNPO2, RPRML, CCNP, APCDD1L, RADIL, C2CD4C, PLA2G4A, LLGL2, KCNJ15, ACTG2, ROBO3, PLA2G3, KLHL35, MYOF, TTN, PIK3CG, TNFRSF25, CTSB, TTC39A, MYF6, HLA-B, GNG11, ILDR1, COL15A1, FDCSP, PTK2B, RTP4, EIF5AL1, CPLX1, EDAR, BTN3A2, PALM, SYT10, CDX1, PKHD1L1, TJP2, MUC16, RHOD, NKAIN1, CTSE, JAML, ARHGAP24, ITPRIPL2, CMYA5, LAD1, FOXF1, PITX2, WIF1, ATP2C2, MYOM2, P2RY6, LRMDA, DMRT1, SH3TC1, SCRT1, PPIB, PYCARD, FMN1, SLFN5, PTAFR, LRRC4B, C1orf116, MT-ND4, OAS3, FLRT1, HES1, TICAM1, BNC2, SIK1, DBI, CD1D, COLEC12, NYAP1, NWD2, TM4SF1, CILP, FGFR3, ITPR1, TMEM45B, LRRK1, KRT16, MYRF, RASA4, ASIC4, BLNK, DSC3, CYSLTR2, MAN1A1, RAB11FIP1, SERPINB2, CD274, ITGA4, DSP, ATP12A, ZDHHC22, OLFML1, TMEM273, ZSCAN1, GLP2R, SEMA6B, RTP5, MGP, F13B, CASP10, HOXC6, SEC24D, GOLGA8N, ITGA1, ABCA8, LGALS1, ATP7B, KCNK6, MICB, OR10G9, GSX2, NPNT, KDELR3, MBP, CXCL8, HLX, TMBIM1, AQP10, ASCL1, AQP4, CAPG, WNT8B, MT-ND5, MISP, HKDC1, BARX2, DLL1, LINGO1, SQOR, MATN2, PTPRN2, TRIM14, ST14, LRRC32, FXYD5, C1S, BCL2L14, CFB, PLA2R1, HNMT, CIART, ITGA3, CCL2, BTBD17, GATA3, ASPN, SUSD5, PARP10, CSF1, HAAO, CDH1, ALDH3B2, PRR7, INSM1, SLC39A2, SLC6A20, UPK2, TMEM191B, NKX2-2, NMI, C1QTNF4, IL1R1, LGALS3BP, SVEP1, TRPV2, SBK2, MMP28, FIBCD1, SFN, PIEZO1, S100A16, LIMS1, CAVIN2, FST, PRSS33, OR51B4, MYRFL, CALD1
Column: mmc3.xlsx-DEGs_day35-PvsWT-Gene

Paper: PMC11390689 (part 1 of 2)
